Paper: PMC12120119
Source: Rummagene, which extracts columns of genes from supplementary tables. Genes are given as human symbols even where the study used another organism, and not in the table's order.

Column: 41698_2025_948_MOESM3_ESM.xlsx-HALLMARK_GLYCOLYSIS-gene
Genes (200): CHST12 LCT CTH FKBP4 ANKZF1 ME1 HS6ST2 CAPN5 B4GALT1 PLOD2 DLD MIF CHST6 GPR87 PRPS1 GPC1 NDUFV3 BIK G6PD DCN TKTL1 EFNA3 GOT2 ISG20 LHX9 GAPDHS GPC3 CLN6 SLC16A3 ENO2 GOT1 PDK3 IDUA GCLC TPI1 TGFA ALDOB HS2ST1 TXN LHPP QSOX1 SLC35A3 GPC4 VCAN HAX1 PMM2 GAL3ST1 ME2 GALK1 FAM162A ALDH9A1 GUSB COPB2 PFKFB1 ENO1 IDH1 AKR1A1 CENPA SPAG4 NANP MDH1 PKP2 DEPDC1 EXT2 FBP2 NT5E ANGPTL4 HK2 NDST3 P4HA2 RPE PC SDC2 GLRX PSMC4 GALE PAXIP1 EGFR SDC3 NSDHL SAP30 PPIA KIF20A SRD5A3 AGRN GALK2 GYS1 ANG KIF2A B4GALT2 FUT8 B3GAT3 PAM CHST2 CASP6 SOD1 IL13RA1 DSC2 VLDLR GLCE LDHC TGFBI CLDN9 CHPF2 GFUS AK3 CHST4 CYB5A VEGFA HMMR ECD POLR3K ADORA2B IGFBP3 ALDH7A1 SLC37A4 MXI1 DPYSL4 CDK1 SLC25A13 B4GALT7 GYS2 ARTN BPNT1 CD44 SLC25A10 TFF3 MPI TPST1 B4GALT4 AURKA B3GNT3 ZNF292 NOL3 MERTK DDIT4 PGAM2 PYGB PKM PHKA2 ABCB6 GNE PPP2CB TPBG GFPT1 HDLBP B3GAT1 NASP AK4 COG2 GNPDA1 CLDN3 ELF3 RBCK1 HSPA5 KDELR3 ALG1 CXCR4 ALDOA STC2 AGL TALDO1 IER3 SOX9 STMN1 ARPP19 PGLS SDC1 MDH2 IRS2 MET MIOX COL5A1 MED24 EGLN3 CHPF PPFIA4 PGK1 PLOD1 CACNA1H PFKP PGAM1 RRAGD SDHC RARS1 GMPPB CHST1 PYGL PGM2 HOMER1 B3GALT6 UGP2 P4HA1 CITED2 XYLT2 STC1 EXT1 GMPPA ERO1A LDHA

Column: 41698_2025_948_MOESM4_ESM.xlsx-HALLMARK_INFLAMMATORY_RESPONSE-gene
Genes (200): AXL CXCR6 IL12B SCN1B TNFAIP6 CCL5 CXCL10 SRI C5AR1 GNAI3 ACVR1B SLC7A1 MARCO RAF1 TNFRSF9 CCRL2 IRF7 TAPBP AQP9 MET ADRM1 KCNJ2 GCH1 IL7R ATP2B1 RIPK2 PIK3R5 IFNGR2 CD55 C3AR1 ADM MYC ITGA5 TNFSF9 CCR7 SELENOS IRF1 CMKLR1 FPR1 IL15RA CD82 GABBR1 TNFSF15 ICAM4 KCNMB2 HBEGF CD70 LCK LY6E CD69 CD14 ADORA2B VIP OSM ACVR2A IL18R1 IFNAR1 GPR132 SERPINE1 ATP2A2 CX3CL1 PCDH7 LIF NLRP3 NMI SLC31A1 OLR1 SLC28A2 IL6 RASGRP1 KIF1B LYN PTPRE CCL22 CXCL6 ITGB8 MEP1A OSMR NAMPT CCL17 CSF3R IL10RA PSEN1 LTA CCL24 NFKB1 SELL RELA IL4R TLR3 PDE4B EMP3 ADGRE1 ICAM1 CCL7 TACR3 SCARF1 AHR IL1B CYBB CXCL9 EDN1 TPBG HAS2 BST2 LCP2 NPFFR2 BTG2 IL15 RNF144B EBI3 SLAMF1 SGMS2 SLC7A2 CALCRL LDLR MSR1 PLAUR SLC11A2 IL2RB IL18 PTGER4 RGS16 CLEC5A IL1R1 APLNR CCL20 PTGIR FZD5 ABI1 SLC31A2 LPAR1 CXCL8 ROS1 RTP4 ICOSLG GP1BA RGS1 GPR183 MMP14 TLR2 TLR1 HPN CSF3 CDKN1A P2RX7 P2RX4 KCNA3 IRAK2 FFAR2 EREG OPRK1 TIMP1 CXCL11 GPC3 CCL2 IL18RAP BDKRB1 IFITM1 RHOG CHST2 NFKBIA PVR PTGER2 INHBA TNFSF10 SLC1A2 STAB1 IL10 CD48 PROK2 EIF2AK2 NDP MEFV MXD1 HIF1A NOD2 DCBLD2 TNFRSF1B GNA15 ATP2C1 P2RY2 IL1A CSF1 HRH1 BEST1 ITGB3 LAMP3 NMUR1 SELE SPHK1 KLF6 PTAFR SEMA4D PDPN F3 ABCA1 TACR1 SLC4A4 CD40
